Paper: PMC12343808
Source: Rummagene, which extracts columns of genes from supplementary tables. Genes are given as human symbols even where the study used another organism, and not in the table's order.

Column: 41598_2025_Article_15157.nxml-Table_1-Gene
Genes (19): BPI CSF2 CXCL13 FAM3B GPHA2 GREM2 GZMB IL12RB2 IL21R IL22RA2 KIR3DL3 MASP1 MIA MMP9 NR3C2 PDCD1 RASGRP1 SEMA4A TNFRSF13C

Column: 41598_2025_15157_MOESM1_ESM.xlsx-Sheet1-Unnamed_1
Genes (570): ABCC4 ACO1 ACTA1 ACVR1C ACVRL1 ADAR ADCYAP1R1 ADIPOQ ADM2 ADRB1 ADRB2 ADRM1 AGRP AGT AGTR1 AGTR2 AHNAK ALB AMH ANGPT1 ANGPT4 ANGPTL1 ANGPTL2 ANGPTL5 ANGPTL6 ANGPTL7 APOBEC3A APOBEC3H APOD APOH AQP9 AR AREG ARRB1 ARTN AVP AVPR1A AVPR1B AVPR2 AZU1 BIRC5 BMP3 BMP4 BMP5 BMP7 BMP8A BMP8B BPI C8G CACYBP CALCA CALCB CALCR CALCRL CALR CAMP CARD11 CAT CBLC CCK CCL1 CCL11 CCL14 CCL16 CCL17 CCL19 CCL20 CCL21 CCL23 CCL24 CCL25 CCL28 CCL5 CCL7 CCN1 CCR3 CCR4 CCR5 CCR7 CCR8 CD19 CD1A CD1B CD1E CD209 CD247 CD3D CD3E CD3G CD48 CD72 CD79A CD86 CD8A CD8B CETP CGA CGB7 CHGA CHGB CLDN4 CLEC4M CMA1 CNTFR COLEC10 COLEC12 CR2 CRABP1 CRABP2 CRH CRHR1 CRHR2 CRIM1 CRLF1 CSF2 CSF2RB CSF3 CSH2 CSK CSPG5 CSRP1 CST4 CTLA4 CTSE CTSG CX3CL1 CX3CR1 CXCL1 CXCL10 CXCL11 CXCL12 CXCL13 CXCL14 CXCL17 CXCL2 CXCL5 CXCL9 CXCR3 CXCR4 CXCR5 CXCR6 DEFB132 DES DKK1 DLL4 DMBT1 EDN2 EDN3 EDNRB EGF ELANE EPGN EPO ESM1 ESR1 ESR2 ESRRB FABP4 FABP6 FABP7 FABP9 FAM3B FASLG FCGR3A FCGRT FCN2 FGA FGF1 FGF10 FGF14 FGF16 FGF17 FGF2 FGF20 FGF21 FGF23 FGF5 FGF7 FGFR1 FGFR3 FGFR4 FLT4 FOS FPR2 FSHR GAL GALR2 GALR3 GDF10 GDF5 GDNF GFAP GH2 GHR GHRH GHRHR GIPR GKN1 GLP1R GLP2R GNAI1 GPHA2 GPR17 GPR33 GREM2 GRP GZMB HCK HDGF HGF HLA-A HLA-B HLA-C HLA-DOB HLA-DQA1 HLA-DQA2 HLA-DQB1 HLA-DRB5 HLA-F HLA-G HNF4G HRG HSPA5 HSPA6 HTN1 HTR3A HTR3B HTR3C HTR3E ICAM1 ICAM2 ICOS IDO1 IFI30 IFIH1 IFNA10 IFNA8 IFNB1 IFNG IFNK IGF1 IGF2 IKBKE IL11 IL11RA IL12B IL12RB1 IL12RB2 IL17C IL17D IL17F IL18 IL19 IL1A IL1R1 IL1R2 IL20RA IL21 IL21R IL22RA2 IL23A IL25 IL26 IL27 IL27RA IL2RA IL2RB IL2RG IL31RA IL32 IL33 IL33R IL4 IL5 IL6 IL6ST IL9R INHA INHBA INHBB INSL4 INSL6 IRF1 IRF7 ISG15 ISG20 ISG20L2 ITGAL ITGB2 ITK JUN KCNH2 KDR KIR2DL3 KIR2DL4 KIR3DL2 KIR3DL3 KL KLRC2 LACRT LBP LCK LCN1 LCN10 LCN2 LCN6 LEP LEPR LGR5 LHCGR LIFR LRP1 LTA LTB LTBP2 LTBP4 LYZ MAPT MASP1 MASP2 MCHR2 MDK MIA MICB MIF MLN MMP12 MMP9 MSTN MTNR1A MUC5AC MX1 MX2 NCR2 NCR3 NDRG1 NFKBIE NFKBIZ NFYA NGFR NMB NOD2 NPPA NPPC NPR1 NPY NR0B1 NR1D1 NR1H4 NR1I2 NR1I3 NR2E1 NR2E3 NR2F1 NR2F6 NR3C1 NR3C2 NR4A1 NR4A2 NR4A3 NR5A1 NR5A2 NRG1 NRG2 NRG4 NRP1 NRTN NTF3 NTF4 NTS OAS1 OASL OBP2A OBP2B OGN OLR1 OPRD1 OPRK1 ORM1 ORM2 OSM OSTN OXT OXTR PAEP PAK3 PAK4 PAK5 PCSK1 PCSK2 PDCD1 PDGFA PDGFD PDGFRA PDGFRL PDIA2 PDIA3 PENK PF4 PGLYRP2 PGLYRP3 PGLYRP4 PGR PI15 PI3 PIK3R1 PIK3R2 PLA2G2A PLAU PLAUR PLXNA4 PMCH PMP2 PNOC POMC PPARG PPBP PPP4C PRDX1 PRKCG PRKCQ PRLHR PROC PROCR PROK1 PSMB8 PSMC4 PSMD14 PSMD2 PSMD4 PSME2 PTGDR PTGDS PTGER3 PTGER4 PTH1R PTHLH PTN R3HDML RABEP1 RAC2 RAC3 RAET1L RASGRP1 RBP1 RBP2 RBP4 RBP7 REG1A RELB RETN RETNLB RFX5 RLN3 RNASE2 RNASE7 ROBO3 RORB RSAD2 RXFP1 RXFP3 RXRG S100A1 S100A11 S100A14 S100A16 S100A2 S100A7 S100A7A S100A8 S100A9 S100G S100P S1PR1 SAA1 SAA2 SCGB3A1 SCT SCTR SDC1 SECTM1 SEMA3A SEMA3B SEMA3C SEMA3D SEMA3G SEMA4A SEMA5A SEMA5B SEMA6A SEMA6D SEMA7A SEMG1 SEMG2 SERPIND1 SFTPA1 SFTPA2 SH2D1A SHC2 SHC4 SLC11A1 SLC40A1 SLIT2 SLPI SLURP1 SOCS1 SOCS3 SPP1 SRC SSTR1 STAB2 STAT1 STC2 TAC1 TACR1 TAFA3 TAFA4 TAFA5 TAP1 TAP2 TAPBP TCHHL1 TEK TFR2 TFRC TG TGFBR2 TGFBR3 THPO THRA THRB TIE1 TK2 TLR3 TLR4 TMPRSS6 TMSB10 TMSB15A TMSB15B TNF TNFRSF12A TNFRSF13B TNFRSF13C TNFRSF18 TNFRSF4 TNFRSF9 TNFSF12 TNFSF13B TNFSF15 TNFSF4 TRH TSHB TSLP TUBB3 TYMP UCN3 ULBP1 ULBP2 ULBP3 UMODL1 UTS2 VAV2 VEGFA VEGFB VEGFD VGF VIP VIPR1 VIPR2 ZAP70

Column: 41598_2025_15157_MOESM6_ESM.xlsx-Sheet1-Unnamed_1
Genes (1361): A2M ABCC4 ACKR1 ACKR3 ACO1 ACTA1 ACTG1 ACVR1B ACVR1C ACVR2A ACVR2B ACVRL1 ADA2 ADAR ADCYAP1R1 ADIPOQ ADIPOR1 ADIPOR2 ADM ADM2 ADRB1 ADRB2 ADRM1 AEN AGER AGRP AGT AGTR1 AGTR2 AHNAK AIMP1 AKT1 AKT2 AKT3 ALB AMBN AMELX AMH AMHR2 ANGPT1 ANGPT4 ANGPTL1 ANGPTL2 ANGPTL3 ANGPTL4 ANGPTL5 ANGPTL6 ANGPTL7 ANOS1 ANXA6 AP3B1 APLN APLNR APOBEC3A APOBEC3C APOBEC3F APOBEC3G APOBEC3H APOD APOH APOM AQP9 AR ARAF AREG ARG2 ARRB1 ARTN AVP AVPR1A AVPR1B AVPR2 AZGP1 AZU1 B2M BACH2 BCL10 BCL3 BDNF BECN1 BID BIRC5 BLNK BMP1 BMP10 BMP15 BMP2 BMP3 BMP4 BMP5 BMP6 BMP7 BMP8A BMP8B BMPR1A BMPR1B BMPR2 BPHL BPI BPIFA1 BPIFA2 BPIFA3 BPIFB1 BPIFB2 BPIFB3 BPIFB4 BPIFB6 BPIFC BRAF BRD8 BST2 BTC BTK C3 C3AR1 C5 C5AR1 C5AR2 C8G CACYBP CALCA CALCB CALCR CALCRL CALR CAMP CANX CARD11 CASP3 CAT CBL CBLB CBLC CCK CCL1 CCL11 CCL13 CCL14 CCL15 CCL16 CCL17 CCL18 CCL19 CCL2 CCL20 CCL21 CCL22 CCL23 CCL24 CCL25 CCL26 CCL27 CCL28 CCL3 CCL3L1 CCL3L3 CCL4 CCL4L1 CCL4L2 CCL5 CCL7 CCL8 CCN1 CCN2 CCR1 CCR10 CCR3 CCR4 CCR5 CCR6 CCR7 CCR8 CCR9 CCRL2 CD14 CD19 CD1A CD1B CD1C CD1D CD1E CD209 CD22 CD244 CD247 CD28 CD320 CD3D CD3E CD3G CD4 CD40 CD40LG CD48 CD70 CD72 CD74 CD79A CD79B CD81 CD86 CD8A CD8B CDC42 CDH1 CDK4 CDNF CELA1 CER1 CETP CGA CGB1 CGB2 CGB5 CGB7 CGB8 CHGA CHGB CHIT1 CHP2 CHUK CIITA CKLF CLCF1 CLDN4 CLEC11A CLEC4M CMA1 CMKLR1 CMTM1 CMTM2 CMTM3 CMTM4 CMTM5 CMTM6 CMTM7 CMTM8 CNTF CNTFR COLEC10 COLEC12 CORT CR2 CRABP1 CRABP2 CREB1 CRH CRHR1 CRHR2 CRIM1 CRIPTO CRIPTO3 CRLF1 CRLF2 CRLF3 CRP CSF1 CSF1R CSF2 CSF2RA CSF2RB CSF3 CSF3R CSH1 CSH2 CSHL1 CSK CSPG5 CSRP1 CST4 CTF1 CTLA4 CTSB CTSE CTSG CTSL CTSS CX3CL1 CX3CR1 CXCL1 CXCL10 CXCL11 CXCL12 CXCL13 CXCL14 CXCL16 CXCL17 CXCL2 CXCL3 CXCL5 CXCL6 CXCL8 CXCL9 CXCR2 CXCR3 CXCR4 CXCR5 CXCR6 CYBB CYLD CYSLTR1 CYSLTR2 DAXX DCD DCK DDX17 DEFA1 DEFA3 DEFA4 DEFA5 DEFA6 DEFB1 DEFB103A DEFB103B DEFB104A DEFB104B DEFB105A DEFB105B DEFB106A DEFB106B DEFB107A DEFB107B DEFB108B DEFB110 DEFB112 DEFB113 DEFB114 DEFB115 DEFB116 DEFB118 DEFB119 DEFB121 DEFB123 DEFB124 DEFB125 DEFB126 DEFB127 DEFB128 DEFB129 DEFB130A DEFB131A DEFB132 DEFB134 DEFB136 DEFB4B DES DHX58 DKK1 DLL4 DMBT1 DUOX1 DUOX2 EBI3 ECD ECPAS EDN1 EDN2 EDN3 EDNRA EDNRB EED EGF EGFR EIF2AK2 ELANE ELAVL1 ELN ENG EPGN EPO EPOR EPPIN ERAP1 ERAP2 EREG ESM1 ESR1 ESR2 ESRRA ESRRB ESRRG F2R F2RL1 FABP12 FABP2 FABP3 FABP4 FABP5 FABP6 FABP7 FABP9 FAM3B FAM3C FAM3D FAS FASLG FCER1G FCGR2B FCGR3A FCGR3B FCGRT FCN2 FGA FGF1 FGF10 FGF11 FGF12 FGF13 FGF14 FGF16 FGF17 FGF18 FGF19 FGF2 FGF20 FGF21 FGF22 FGF23 FGF3 FGF4 FGF5 FGF6 FGF7 FGF8 FGF9 FGFR1 FGFR2 FGFR3 FGFR4 FGFRL1 FGR FIGNL2 FLT1 FLT3 FLT3LG FLT4 FOS FPR1 FPR2 FSHB FSHR FURIN FYN GAL GALP GALR2 GALR3 GAST GBP2 GCG GCGR GDF1 GDF10 GDF11 GDF15 GDF2 GDF3 GDF5 GDF6 GDF7 GDF9 GDNF GFAP GH1 GH2 GHR GHRH GHRHR GHRL GHSR GIP GIPR GKN1 GLP1R GLP2R GMFB GMFG GNAI1 GNLY GNRH1 GNRH2 GNRHR GPER1 GPHA2 GPHB5 GPI GPR17 GPR32 GPR33 GRAP2 GRB2 GREM1 GREM2 GRK2 GRN GRP GSK3B GUCA2A GZMB HAMP HBEGF HCK HCST HDAC1 HDGF HDGFL3 HFE HGF HJV HLA-A HLA-B HLA-C HLA-DMA HLA-DMB HLA-DOA HLA-DOB HLA-DPA1 HLA-DPB1 HLA-DQA1 HLA-DQA2 HLA-DQB1 HLA-DRA HLA-DRB1 HLA-DRB3 HLA-DRB4 HLA-DRB5 HLA-E HLA-F HLA-G HMGB1 HMOX1 HNF4A HNF4G HRAS HRG HSP90AA1 HSP90AB1 HSPA1A HSPA1B HSPA1L HSPA2 HSPA4 HSPA5 HSPA6 HSPA8 HTN1 HTN3 HTR1A HTR3A HTR3B HTR3C HTR3D HTR3E IAPP ICAM1 ICAM2 ICOS IDO1 IFI30 IFIH1 IFITM1 IFNA1 IFNA10 IFNA13 IFNA14 IFNA16 IFNA17 IFNA2 IFNA21 IFNA4 IFNA5 IFNA6 IFNA7 IFNA8 IFNAR1 IFNAR2 IFNB1 IFNE IFNG IFNGR1 IFNGR2 IFNK IFNL1 IFNL2 IFNL3 IFNLR1 IFNW1 IGF1 IGF1R IGF2 IGF2R IGH IGK IGL IKBKB IKBKE IKBKG IL10 IL10RA IL10RB IL11 IL11RA IL12A IL12B IL12RB1 IL12RB2 IL13 IL13RA1 IL13RA2 IL15 IL15RA IL16 IL17A IL17B IL17C IL17D IL17F IL17RA IL17RB IL17RC IL17RD IL17RE IL18 IL18R1 IL18RAP IL19 IL1A IL1B IL1R1 IL1R2 IL1RAP IL1RN IL2 IL20 IL20RA IL20RB IL21 IL21R IL22 IL22RA1 IL22RA2 IL23A IL23R IL24 IL25 IL26 IL27 IL27RA IL2RA IL2RB IL2RG IL3 IL31 IL31RA IL32 IL33 IL33R IL34 IL36A IL36B IL36G IL36R IL36RN IL37 IL38 IL3RA IL4 IL4R IL5 IL5RA IL6 IL6R IL6ST IL7 IL7R IL9 IL9R ILK INHA INHBA INHBB INHBC INHBE INPP5D INS INS-IGF2 INSL3 INSL4 INSL5 INSL6 INSR IREB2 IRF1 IRF3 IRF5 IRF7 IRF9 ISG15 ISG20 ISG20L2 ITGAL ITGAV ITGB2 ITK JAG1 JAG2 JAK1 JAK2 JUN JUND KCNH2 KDR KIR2DL1 KIR2DL2 KIR2DL3 KIR2DL4 KIR2DL5A KIR2DS1 KIR2DS3 KIR2DS4 KIR2DS5 KIR3DL1 KIR3DL2 KIR3DL3 KITLG KL KLKB1 KLRC1 KLRC2 KLRC3 KLRC4 KLRD1 KLRK1 KNG1 KRAS LACRT LALBA LANCL1 LAT LBP LCK LCN1 LCN10 LCN12 LCN15 LCN2 LCN6 LCN8 LCN9 LCNL1 LCP2 LEAP2 LECT2 LEFTY1 LEFTY2 LEP LEPR LGMN LGR4 LGR5 LGR6 LHB LHCGR LIF LIFR LILRB3 LIMS1 LMBR1 LMBR1L LOC102723407 LOC102724971 LPA LRP1 LRSAM1 LTA LTB LTB4R LTB4R2 LTBP1 LTBP2 LTBP3 LTBP4 LTBR LTF LYN LYZ MALT1 MANF MAP2K1 MAP2K2 MAP3K14 MAP3K8 MAPK1 MAPK14 MAPK3 MAPK8 MAPT MARCO MASP1 MASP2 MAVS MBL2 MC1R MC2R MC3R MC4R MCHR1 MCHR2 MDK MET MIA MICA MICB MIF MLN MLNR MMP12 MMP9 MPL MPO MR1 MSR1 MSTN MTNR1A MTNR1B MUC4 MUC5AC MX1 MX2 MYDGF NAMPT NCK1 NCK2 NCOR2 NCR1 NCR2 NCR3 NDP NDRG1 NEDD4 NENF NEO1 NFAT5 NFATC1 NFATC2 NFATC3 NFATC4 NFKB1 NFKBIA NFKBIB NFKBIE NFKBIZ NFYA NFYB NFYC NGF NGFR NLRX1 NMB NMBR NOD1 NOD2 NODAL NOS1 NOS2 NOX1 NOX3 NOX4 NOX5 NPFF NPPA NPPB NPPC NPR1 NPR3 NPY NR0B1 NR0B2 NR1D1 NR1D2 NR1H2 NR1H3 NR1H4 NR1I2 NR1I3 NR2C1 NR2C2 NR2E1 NR2E3 NR2F1 NR2F2 NR2F6 NR3C1 NR3C2 NR4A1 NR4A2 NR4A3 NR5A1 NR5A2 NR6A1 NRAS NRG1 NRG2 NRG3 NRG4 NRP1 NRP2 NRTN NTF3 NTF4 NTS NUDT6 OAS1 OASL OBP2A OBP2B OGFR OGN OLR1 OPRD1 OPRK1 OPRL1 OPRM1 ORM1 ORM2 OSGIN1 OSM OSMR OSTN OXT OXTR PAEP PAK1 PAK2 PAK3 PAK4 PAK5 PAK6 PCSK1 PCSK2 PDCD1 PDF PDGFA PDGFB PDGFC PDGFD PDGFRA PDGFRB PDGFRL PDIA2 PDIA3 PDK1 PDYN PENK PF4 PF4V1 PGC PGF PGLYRP1 PGLYRP2 PGLYRP3 PGLYRP4 PGR PGRMC2 PI15 PI3 PIK3CA PIK3CB PIK3CD PIK3CG PIK3R1 PIK3R2 PIK3R3 PIK3R5 PLA2G2A PLAAT4 PLAU PLAUR PLCG1 PLCG2 PLSCR1 PLTP PLXNA1 PLXNA2 PLXNA3 PLXNA4 PLXNB1 PLXNB2 PLXNB3 PLXNC1 PLXND1 PMCH PML PMP2 PNOC POMC PPARA PPARD PPARG PPBP PPIA PPP3CA PPP3CB PPP3CC PPP3R1 PPP3R2 PPP4C PPY PRDX1 PRDX2 PRF1 PRKCA PRKCB PRKCG PRKCQ PRL PRLH PRLHR PRLR PROC PROCR PROK1 PROK2 PRTN3 PSMB8 PSMC1 PSMC2 PSMC3 PSMC4 PSMC5 PSMC6 PSMD1 PSMD10 PSMD11 PSMD13 PSMD14 PSMD2 PSMD3 PSMD4 PSMD5 PSMD6 PSMD7 PSMD8 PSME1 PSME2 PSME3 PSPN PTAFR PTGDR PTGDR2 PTGDS PTGER1 PTGER2 PTGER3 PTGER4 PTGFR PTGS2 PTH PTH1R PTH2 PTH2R PTHLH PTK2 PTK2B PTN PTPN11 PTPN6 PTPRC PTX3 PYY QRFP R3HDML RABEP1 RABEP2 RAC1 RAC2 RAC3 RAET1E RAET1G RAET1L RAF1 RARA RARB RARG RASGRP1 RASGRP3 RBP1 RBP2 RBP4 RBP5 RBP7 REG1A REG3G RELA RELB RETN RETNLB RFX5 RFXANK RFXAP RHOA RIGI RLN1 RLN2 RLN3 RNASE2 RNASE3 RNASE7 RNASEL ROBO1 ROBO2 ROBO3 RORA RORB RORC RSAD2 RXFP1 RXFP2 RXFP3 RXRA RXRB RXRG S100A1 S100A10 S100A11 S100A12 S100A13 S100A14 S100A16 S100A2 S100A3 S100A5 S100A6 S100A7 S100A7A S100A8 S100A9 S100B S100G S100P S100Z S1PR1 S1PR2 SAA1 SAA2 SBDS SCG2 SCGB3A1 SCT SCTR SDC1 SDC2 SDC3 SDC4 SECTM1 SEMA3A SEMA3B SEMA3C SEMA3D SEMA3E SEMA3F SEMA3G SEMA4A SEMA4B SEMA4C SEMA4D SEMA4F SEMA4G SEMA5A SEMA5B SEMA6A SEMA6B SEMA6C SEMA6D SEMA7A SEMG1 SEMG2 SERPINA3 SERPIND1 SFTPA1 SFTPA2 SFTPD SH2D1A SH2D1B SH3BP2 SHC1 SHC2 SHC3 SHC4 SKIC2 SLC10A2 SLC11A1 SLC22A17 SLC29A3 SLC40A1 SLIT1 SLIT2 SLPI SLURP1 SOCS1 SOCS3 SOD1 SORT1 SOS1 SOS2 SP1 SPAG11A SPAG11B SPINK5 SPP1 SRC SST SSTR1 SSTR2 SSTR5 STAB2 STAT1 STAT3 STC1 STC2 STING1 SYK SYTL1 TAC1 TACR1 TAFA1 TAFA2 TAFA3 TAFA4 TAFA5 TANK TAP1 TAP2 TAPBP TAPBPL TBK1 TCF7L2 TCHHL1 TEC TEK TFR2 TFRC TG TGFA TGFB1 TGFB2 TGFB3 TGFBR1 TGFBR2 TGFBR3 THBS1 THPO THRA THRB TIE1 TINAGL1 TK2 TKFC TLR1 TLR2 TLR3 TLR4 TLR7 TLR8 TMPRSS6 TMSB10 TMSB15A TMSB15B TMSB4X TMSB4Y TNC TNF TNFAIP3 TNFRSF10A TNFRSF10B TNFRSF10C TNFRSF10D TNFRSF11A TNFRSF11B TNFRSF12A TNFRSF13B TNFRSF13C TNFRSF14 TNFRSF17 TNFRSF18 TNFRSF19 TNFRSF1A TNFRSF1B TNFRSF21 TNFRSF25 TNFRSF4 TNFRSF6B TNFRSF8 TNFRSF9 TNFSF10 TNFSF11 TNFSF12 TNFSF13 TNFSF13B TNFSF14 TNFSF15 TNFSF18 TNFSF4 TNFSF8 TNFSF9 TOR2A TPM2 TPT1 TRAF3 TRH TRHR TRIM22 TRIM27 TRIM5 TRPC4AP TSHB TSHR TSLP TUBB3 TXK TXLNA TYK2 TYMP TYROBP UBR1 UBXN1 UCN UCN2 UCN3 ULBP1 ULBP2 ULBP3 UMODL1 UNC93B1 UTS2 UTS2B VAV1 VAV2 VAV3 VCAM1 VDR VEGFA VEGFB VEGFC VEGFD VGF VIM VIP VIPR1 VIPR2 VTN WFDC2 WFIKKN1 WNT5A XCL1 XCL2 XCR1 ZAP70 ZC3HAV1 ZC3HAV1L ZYX
